Paper: PMC3057054
Gene lists read by software from the paper's tables and supplementary files (Rummagene). Names were converted to human gene symbols, whatever the organism studied; row order is not kept.

Column: v1.xml-Table_1-Unnamed_0; v1.xml-Table_2-Unnamed_0
Genes (5): HLA-DRB1, HLA-DQB1, HLA-B, HLA-A, HLA-C
